Paper: PMC5155439
Gene lists read by software from the paper's tables and supplementary files (Rummagene). Names were converted to human gene symbols, whatever the organism studied; row order is not kept.

Column: v1.xml-Table_1-Gene
Genes (15): ATP13A2, DNAJC16, EIF4G1, FBXO7, GBA1, GIGYF2, HTRA2, LRRK2, PARK7, PINK1, PLA2G6, PRKN, SNCA, UCHL1, VPS35

Column: v1.xml-Table_2-Nominated_Gene
Genes (16): BST1, CCDC62, DDRGK1, FGF20, GCH1, GPNMB, HLA-DQB1, INPP5F, LRRK2, MAPT, MCCC1, RIT2, SIPA1L2, SNCA, STK39, VPS13C
